Source: Rummagene, which extracts columns of genes from supplementary tables. Genes are given as human symbols even where the study used another organism, and not in the table's order.

Genes (145): A2M, AKR1C3, ALDH6A1, AMD1, ANGPTL4, ARFGEF3, ATP1B3, B4GALNT2, BAIAP2L2, BCHE, C1QL4, C9orf152, CACNA1H, CALB2, CALD1, CANX, CBLN4, CCDC12, CD164, CD2AP, CD63, CDH6, CDK10, CDK2AP1, CDKN1B, CEACAM6, CKMT1A, CKMT1B, CLSTN2, CLU, COXFA4L2, CRCP, CREB3L4, CTNND1, DDIT4, DDX60, DECR2, DPY19L1, DUS1L, ECI2, EFCAB7, EHF, ELL2, ELMO1, EPHA2, EPRS1, EVL, FAM111B, FAM131C, FAM241B, FASN, FTO, FYN, GALNT7, GASK1B, GATAD2A, GC, GCAT, GDA, GNMT, GUCY1A2, HDGF, HGF, HPGD, HPSE, IRF2BPL, IRS2, IRX5, ITGB5, KIT, LAMP3, LDLRAD4, LGALS4, LHFPL4, LOXL2, LPIN1, MADD, MARCKS, MATR3, MAZ, MCCC2, MIA2, MSMB, MT2A, MTG1, MYO6, NAAA, NCOA2, NDUFS1, NLGN1, NR2F6, NXPH4, OBSL1, P2RY1, PDE4D, PHRF1, PIP, PNPLA6, PPP3CA, PRAP1, PROCR, PROX1, PRUNE2, PTMS, QSOX1, REG4, RGS2, RGS4, RHOU, S100A6, S100P, SCUBE2, SDCBP, SEZ6, SLC16A3, SLC1A5, SLC2A12, SNCA, SOD3, SPINK1, SPINK4, SPOCK2, SRRM4, SSTR1, STARD10, STC1, STOM, SVEP1, TMBIM6, TNPO1, TOX3, TPD52, TRIM56, TSPAN3, TWF1, UBE2Q1, UGT2B15, UNC5C, VASH2, VAV3, VIL1, VIM, ZBTB10, ZNF503, ZNF704
Column: NIHMS724273-supplement-6.xlsx-SupplementaryTableS4-Supplementary_Table_4_Differentially_expressed_transcripts_between_rs339331_isogenic_series; NIHMS724273-supplement-6.xlsx-SupplementaryTableS4-Unnamed_6

Genes (65): AGR2, ALB, ALDH3A2, ALDH6A1, AMD1, ANGPTL4, AZGP1, C1QL4, C9orf152, CACNA1H, CCDC12, CD63, CDH6, CDH7, CDKN1B, CKMT1B, CLSTN2, CRCP, DDX60, DHRS2, DUS1L, ECI2, EFCAB7, ELL2, EPHA2, FAM111B, FAM131C, FASN, FKBP5, GALNT7, GNMT, GPHRB, GUCY1A2, HDGF, HGF, HMGB2, ITGB5, KCNJ3, KRT7, LDLRAD4, LHFPL4, LOXL2, MCCC2, MRPL48, P2RY1, PGAM2, PHRF1, PRUNE2, RGS4, RHOU, S100P, SHROOM3, SLC1A5, SPINK1, SPOCK1, SPOCK2, SRRM4, STARD3NL, STC1, SYTL2, UNC5C, VGF, VIL1, VIM, ZNF704
Column: NIHMS724273-supplement-6.xlsx-SupplementaryTableS4-Unnamed_1; NIHMS724273-supplement-6.xlsx-SupplementaryTableS4-Unnamed_7

Genes (42): AGR2, AKR1C3, ALB, B4GALNT2, CACNA2D1, CD2AP, CDK2AP1, CTNND1, CYCS, DCTN4, DECR2, FAM111B, FREM2, GCNT1, GDA, GUCY1A2, HGF, HPSE, LYPLA1, MARCKS, MATR3, MAZ, MRPL48, MYO6, PIP, PRAP1, PROCR, PRUNE2, PTP4A1, REG4, RGS2, SDCBP, SPINK1, SPINK4, SPOCK2, SSTR1, STOM, SYT4, TMBIM6, TMSB10, TWF1, UGT2B15
Column: NIHMS724273-supplement-6.xlsx-SupplementaryTableS4-Unnamed_2; NIHMS724273-supplement-6.xlsx-SupplementaryTableS4-Unnamed_8

Genes (6): FAM111B, GUCY1A2, HGF, PRUNE2, SPINK1, SPOCK2
Column: NIHMS724273-supplement-6.xlsx-SupplementaryTableS4-Unnamed_3

Genes (47): ALDH6A1, AMD1, ANGPTL4, C1QL4, C9orf152, CACNA1H, CCDC12, CD63, CDH6, CDKN1B, CKMT1B, CLSTN2, CRCP, DDX60, DUS1L, ECI2, EFCAB7, ELL2, EPHA2, FAM111B, FAM131C, FASN, GALNT7, GNMT, GUCY1A2, HDGF, HGF, ITGB5, LDLRAD4, LHFPL4, LOXL2, MCCC2, P2RY1, PHRF1, PRUNE2, RGS4, RHOU, S100P, SLC1A5, SPINK1, SPOCK2, SRRM4, STC1, UNC5C, VIL1, VIM, ZNF704
Column: NIHMS724273-supplement-6.xlsx-SupplementaryTableS4-Unnamed_5

Paper: PMC4746056
